Paper: PMC10053147 (part 4 of 5)
Gene lists read by software from the paper's tables and supplementary files (Rummagene). Names were converted to human gene symbols, whatever the organism studied; row order is not kept.

Column: 13059_2023_2898_MOESM5_ESM.xlsx-MAGeCK_CRISPRko_3D-Unnamed_0
Caption: that these six cell lines represent breast cells with either a luminal progenitor signature (K**5**)  Additional file 5: Table S4. MAGeCK analysis from CRISPR screens. MAGeCK analysis for identification of enriched and depleted genes in CRISPR screens
Genes (1414): AAMP, ABHD8, ABI3BP, ABRAXAS1, ACAT1, ACO2, ACOT12, ACTN1, ADAM15, ADAM29, ADAMTS15, ADAMTS9, ADAP2, ADCY3, ADCY9, ADGRA2, ADGRD2, ADGRG7, ADIPOR1, ADRB3, ADSL, ADSS1, AFF4, AHI1, AHRR, AKAP1, AKAP12, AKAP7, AKAP9, AKR1C1, AKR1C2, AKR1C3, AKR1C4, AKR1C8, AKT1, AKTIP, ALK, ALS2CL, ALX1, AMDHD2, AMFR, ANKFN1, ANKIB1, ANKLE1, ANKRD16, ANKRD34A, ANKRD34B, ANKRD35, ANKRD55, ANO1, ANO8, ANP32E, ANXA11, ANXA13, AOPEP, AOX1, AP2A2, AP4B1, AP5B1, APC, APH1A, APLNR, APOBEC3A, APOBEC3B, APOBEC3D, APOBEC3F, APOC1, AQP4, AQR, ARCN1, ARHGAP18, ARHGAP27, ARHGAP32, ARHGDIB, ARHGEF19, ARID2, ARL17A, ARL17B, ARL8B, ARMC3, ARMC6, ARPC2, ARRDC3, ASB13, ASB4, ASCC2, ASCL2, ASTN2, ATAD2, ATAD5, ATE1, ATF4, ATF7IP, ATG10, ATM, ATP13A1, ATP2B4, ATP5F1A, ATP5ME, ATP6V0A1, ATR, ATXN1, ATXN10, ATXN7, AZGP1, AZI2, AZIN1, B2M, B3GNT2, B3GNT4, BABAM1, BAG3, BAIAP2L2, BANF1, BARX2, BAZ1B, BBS1, BBS2, BCKDHB, BCL2L15, BDH2, BECN1, BEST2, BHLHE40, BICDL1, BMI1, BOLA1, BORCS8, BORCS8-MEF2B, BRCA1, BRCA2, BRD9, BRF2, BRIP1, BRIX1, BRMS1, BTN2A1, BTN2A2, BTN3A1, BTN3A2, BZW1, C11orf65, C11orf68, C16orf95, C1QTNF1, C21orf91, C22orf31, C5orf15, CACNA1A, CADPS, CALML3, CALML5, CALR, CANT1, CAPNS2, CARD10, CASD1, CASKIN1, CASP10, CASP8, CASZ1, CATSPER2, CATSPERB, CATSPERT, CAVIN1, CBX2, CBX4, CBX6, CBX8, CBY1, CCDC117, CCDC12, CCDC127, CCDC170, CCDC18, CCDC38, CCDC40, CCDC43, CCDC87, CCDC88C, CCDC91, CCHCR1, CCND1, CCNE1, CCNF, CCR10, CCR2, CCT3, CCT4, CCT6A, CCT7, CCT8, CD151, CD160, CD2, CD274, CD58, CDC25A, CDC27, CDC40, CDC5L, CDCA7, CDCA7L, CDH1, CDH2, CDHR5, CDK4, CDK5RAP3, CDKAL1, CDKN2A, CDYL2, CEND1, CENPO, CENPS, CENPS-CORT, CES1, CFAP251, CFL1, CFLAR, CHD1L, CHD4, CHD9, CHEK1, CHEK2, CHID1, CHML, CHMP2A, CHMP6, CHN2, CHST9, CIART, CIB4, CILP2, CIMIP2C, CIROZ, CITED4, CKMT2, CKS1B, CLBA1, CLEC18A, CLIP4, CLK1, CLK2, CLPTM1L, CLTC, CMC1, CMC2, CMSS1, CMTR2, CNTD1, CNTNAP1, COA3, COASY, COIL, COL1A2, COL26A1, COL8A1, COMMD3, COMMD3-BMI1, COMP, COPA, COPB1, COPE, COPS2, COPS4, COPS6, COPS8, COPZ1, COQ2, COQ5, CORO7, CORO7-PAM16, COX11, COX6A1, CPLX1, CPNE1, CPOX, CPSF2, CPT1A, CPVL, CRACR2B, CREB5, CREBBP, CRHR1, CRIP2, CRISPLD1, CRLF1, CRLF3, CRTC1, CSDE1, CSE1L, CSNK1E, CSRP1, CST6, CTDNEP1, CTLA4, CTSD, CTSW, CUL5, CUX1, CXXC4, CYBRD1, CYP2D7, CYP51A1, DAND5, DAP3, DCAF17, DCAKD, DCBLD2, DCLRE1B, DCPH1, DCST2, DDA1, DDAH1, DDB1, DDR1, DDX10, DDX18, DDX46, DDX49, DDX51, DEAF1, DESI1, DFFA, DGKQ, DGLUCY, DHFR, DHPS, DHRS3, DHX29, DLGAP2, DLX1, DLX2, DNAAF19, DNAJA3, DNAJC1, DNAJC27, DNAL4, DNASE1, DNASE2, DNM2, DNMT3A, DPM3, DRAP1, DRD4, DUSP4, DYDC2, DYNC1H1, DYNC1I2, DYNLL1, DYNLRB2, E2F3, EBF1, EBLN1, ECT2, ECT2L, EDEM1, EDEM2, EDN1, EEF1AKMT2, EEF2, EFEMP2, EFNA1, EFNA3, EFNA4, EFR3B, EFTUD2, EHBP1L1, EHD1, EIF1AD, EIF2B4, EIF2S2, EIF3A, EIF3B, EIF3D, EIF3F, EIF3G, EIF3H, EIF3I, EIF4A3, ELK3, ELL, ENDOV, ENPP7, ENTREP3, EOMES, EP300, EPB41L4A, EPB41L5, EPS8L2, ERAP1, ERAP2, ERBB2, ERCC1, ERGIC2, ERH, ERLIN2, ESR1, ESRRG, ETF1, ETNK2, EVI2B, EWSR1, EXO1, EXOSC10, EXPH5, EZH1, FAM114A1, FAM149B1, FAM174B, FAM91A1, FANCC, FANCM, FAR2, FARSA, FAT4, FBH1, FBLN1, FBLN5, FBXO16, FBXO31, FBXO32, FBXO8, FBXW12, FBXW9, FDPS, FERMT1, FES, FGF10, FGFR2, FH, FIBP, FILIP1L, FIS1, FKBP8, FLACC1, FLI1, FLOT1, FMNL1, FMOD, FNDC3B, FOXA1, FOXC2, FOXI1, FOXL1, FRY, FSCN2, FSTL4, FTO, FTSJ3, FURIN, G6PC3, GABBR1, GAD1, GADD45GIP1, GAL, GALNT16, GAPT, GAR1, GATA3, GATAD1, GATAD2A, GATC, GATD1, GBA1, GCAT, GCDH, GCN1, GDAP2, GDF15, GDF9, GDI2, GET3, GFOD1, GFUS, GHDC, GHR, GHSR, GLI2, GLIS2, GMIP, GNL3, GOLGA5, GOLT1A, GON4L, GORASP2, GOSR1, GOT1L1, GPATCH2, GPBP1, GPBP1L1, GPCPD1, GPR156, GPR37L1, GPR68, GRHL2, GSDME, GSE1, GSK3B, GSTCD, GSTM1, GSTM2, GSTM3, GSTM4, GSTM5, GTF2IRD2B, GTF3C4, GTPBP1, GTPBP10, GTPBP3, H2AC20, H2AC21, H2AX, H2BC13, H2BC21, H2BC5, H4C13, H4C15, H4C16, HABP2, HAO2, HAPLN4, HAT1, HAUS8, HCFC1R1, HCN1, HCN3, HCRT, HDDC3, HEATR1, HELQ, HEPACAM2, HEXIM1, HIBADH, HIPK1, HJV, HLA-A, HLF, HMOX2, HNF4G, HNRNPC, HNRNPK, HNRNPM, HNRNPU, HOMER3, HOOK2, HPSE, HRAS, HRK, HROB, HS2ST1, HSCB, HSF2, HSPA13, HSPA4, HSPA9, HSPE1, HTRA1, HYCC2, ID4, IER2, IER3, IFI30, IFNE, IFNGR1, IFNGR2, IFT172, IGFBP5, IGSF21, IL15RA, IL2RA, IL6ST, IMP3, INF2, INHBB, INSL3, INTS12, INTS9, IPO9, IQCN, IRF1, IRF2, IRF8, IRGQ, IRX3, IRX4, IRX5, IRX6, ISL1, IST1, ISYNA1, ITGA10, ITGA6, ITPK1, ITPR1, ITSN2, IYD, JADE2, JAK1, JAK2, JAZF1, JOSD1, JUNB, JUND, KANSL1, KARS1, KAT5, KCNH4, KCNJ4, KCNK7, KCNN4, KCNQ1, KCNU1, KCTD1, KDM6B, KHDC4, KIF7, KISS1, KLC1, KLF1, KLF4, KLF5, KLHDC10, KLHDC4, KLHDC7A, KLHL18, KLHL26, KLHL38, KLHL42, KLHL5, KMO, KPNB1, KRAS, KREMEN1, KRIT1, KRTCAP2, KXD1, KYAT3, L3MBTL3, LAD1, LAMA2, LGALS3BP, LGMN, LGR6, LIN54, LIX1L, LMO4, LMX1B, LNP1, LPAR2, LPCAT1, LPCAT2, LRATD2, LRRC14B, LRRC2, LRRC25, LRRC37A, LRRC37A2, LRRC3B, LRRC41, LRRC56, LRRC8B, LRRD1, LRRIQ1, LRRN2, LSM11, LSM4, LSM6, LSP1, LTO1, LURAP1, LYL1, LYPD5, MACROD1, MAEA, MAFF, MAGI3, MAN1A2, MAN2B1, MAN2C1, MANSC4, MAP1LC3A, MAP1LC3B, MAP1LC3B2, MAP1S, MAP3K1, MAP3K11, MAPT, MASP2, MAST1, MAST3, MAU2, MBLAC2, MCC, MCHR1, MCM8, MCUR1, MDC1, MDM4, MED13L, MED21, MEF2B, MEFV, MEI1, MEOX1, MEP1B, METAP2, METTL5, METTL8, MICALL1, MIEF1, MIER3, MIPOL1, MKLN1, MKRN1, MLLT10, MLX, MMD, MMP24, MOAP1, MOB2, MPP4, MRE11, MRPL10, MRPL23, MRPL34, MRPL49, MRPS18C, MRPS30, MRPS31, MRPS35, MRTFA, MSI1, MSTO1, MTERF1, MTHFD1L, MTHFSD, MTMR11, MTREX, MTX1, MUC1, MUC2, MUC6, MUS81, MUTYH, MYC, MYCT1, MYEOV, MYO9B, MYRF, NACA, NACC1, NAGLU, NAPA, NAPG, NBEAL2, NBPF10, NBPF12, NCAN, NCOA1, NDUFA13, NDUFB1, NDUFB3, NEBL, NEDD8, NEK10, NET1, NF1, NF2, NFASC, NFE2L1, NFIX, NIBAN3, NIF3L1, NIT2, NKX2-1, NKX2-8, NLRC5, NMNAT1, NNT, NOL12, NOL7, NPAT, NPHP3, NPM1, NPTXR, NR1H3, NR2C2AP, NR2F1, NR2F6, NRBF2, NRIP1, NSF, NSMCE2, NSUN2, NSUN4, NTAQ1, NTHL1, NTN4, NUDT13, NUDT17, NUDT21, NUP107, NUP133, NUP205, NUP42, NUP54, NUP93, NUP98, NXF1, NXNL1, OCEL1, OGFOD1, OLA1, OPTC, OR14J1, OR2A7, OR2J2, ORC2, OSR1, OTUD7B, OVOL1, OXLD1, PABPN1, PACS1, PAIP1, PALB2, PALM3, PAM16, PAPPA, PAX9, PBRM1, PBX4, PCBD2, PCNP, PCNX3, PDCD1, PDCD5, PDE4D, PDE4DIP, PDLIM4, PDPK1, PDZK1, PEG10, PEX1, PEX11B, PEX14, PFDN2, PFKFB3, PGLS, PGPEP1, PHB1, PHB2, PHF5A, PHLDA3, PHTF1, PIAS3, PICK1, PIDD1, PIGH, PIK3C2B, PIK3CA, PIK3R3, PILRA, PILRB, PINLYP, PITPNB, PKD1, PKLR, PKP1, PLA2G1B, PLA2G6, PLAUR, PLD1, PLEKHA1, PLEKHA6, PLEKHD1, PLEKHF1, PLEKHH1, PLEKHH3, PLEKHM1, PLEKHO1, PLEKHS1, PLOD2, PLPBP, PLVAP, PMF1, PNPLA2, PNPO, PODXL, POGLUT3, POLR1G, POLR1H, POLR2D, POLR2F, POLR2I, POLR2J, POLR2L, POLR3C, POLR3G, POLR3GL, POMC, POMGNT1, PON2, PPA2, PPFIA1, PPIE, PPIL3, PPM1K, PPM1N, PPP1CB, PPP1R12B, PPP1R13L, PPP1R15B, PPP1R9A, PPP2R1A, PPP2R1B, PPP4R3A, PRC1, PRDX2, PRICKLE2, PRKAB2, PRKCQ, PRKRIP1, PRMT7, PRPF19, PRPF3, PRPF31, PRPF38A, PRPF8, PRUNE1, PSMA1, PSMA2, PSMA3, PSMA6, PSMB2, PSMB3, PSMB7, PSMB8, PSMB9, PSMC1, PSMC2, PSMC3IP, PSMC4, PSMD1, PSMD11, PSMD6, PSMD7, PSME3, PSORS1C1, PSORS1C2, PTDSS2, PTEN, PTGER1, PTH1R, PTHLH, PTPN22, PTPN23, PTPN4, PTPRK, PVR, PXN, PYY, RAB11FIP1, RAB35, RAB3A, RAB5C, RAD23A, RAD23B, RAD50, RAD51B, RAD51C, RAD54L, RALB, RAMP2, RAN, RANBP9, RAPGEF4, RARA, RASA2, RASA4, RASSF7, RB1, RBL2, RBM17, RBM19, RBM48, RBM4B, RBM6, RBM8A, RBMXL1, RBP7, RBX1, RCCD1, RECQL, RELA, RELL1, REN, RETREG1, RETREG3, REX1BD, RFX1, RFXANK, RGS17, RHBDD3, RHOD, RHOF, RIC8A, RIN3, RMND1, RNASEH2A, RNASEH2C, RNF115, RNF135, RNF139, RNF213, RNF7, RNPEP, RPA1, RPA2, RPGRIP1L, RPL10A, RPL11, RPL12, RPL13, RPL14, RPL18, RPL18A, RPL19, RPL23A, RPL24, RPL26, RPL27, RPL3, RPL31, RPL32, RPL34, RPL35, RPL36, RPL37, RPL37A, RPL38, RPL4, RPL5, RPL6, RPL7, RPL7A, RPLP0, RPLP2, RPN2, RPS11, RPS13, RPS14, RPS15, RPS15A, RPS17, RPS18, RPS19, RPS20, RPS23, RPS24, RPS27A, RPS3, RPS3A, RPS5, RPS6, RPS6KA5, RPS7, RPS8, RPS9, RPSA, RRM1, RSBN1, RTBDN, RTN2, RUMY2, RUSC1, RUVBL1, RUVBL2, SACK1A, SAMD3, SAMD9, SAMSN1, SART1, SART3, SCAMP3, SCAMP5, SCARA5, SCT, SCTR, SCYL1, SDC1, SDHA, SDHB, SEC22B, SEC31A, SEM1, SETBP1, SETD2, SETD9, SF3A1, SF3A2, SF3B1, SF3B2, SF3B3, SF3B4, SF3B5, SFMBT2, SFPQ, SGCE, SGSM3, SH3TC2, SHISA8, SIPA1, SIRT4, SIRT5, SIVA1, SKIC8, SKIDA1, SLC12A7, SLC14A2, SLC16A1, SLC22A5, SLC25A12, SLC25A13, SLC25A17, SLC25A21, SLC25A22, SLC25A26, SLC25A42, SLC26A1, SLC27A1, SLC30A8, SLC37A3, SLC38A10, SLC39A9, SLC4A7, SLC50A1, SLC6A15, SLC6A18, SLC6A19, SLC6A2, SLC6A3, SLX4, SMAD4, SMARCAL1, SMC3, SMG9, SMIM7, SMIM8, SMN2, SNRNP200, SNRNP27, SNRPD1, SNRPD2, SNRPE, SNTN, SNU13, SNUPN, SNX32, SOX13, SOX4, SP3, SP5, SPATA17, SPATA18, SPC24, SPDEF, SPDYA, SPPL2C, SPRING1, SRCAP, SREBF2, SRFBP1, SRGAP2C, SRL, SRM, SRSF1, SRSF3, SRSF9, SSBP2, SSBP4, ST13, STAT1, STAT5A, STAT5B, STH, STK10, STK11, STK38L, STRADB, STT3B, STX10, STXBP4, SUB1, SUDS3, SUGP1, SUGP2, SULT4A1, SUN2, SUPT5H, SUPT6H, SUPV3L1, SURF1, SYCE2, SYMPK, SYNE1, SYNPR, SYT8, TAB2, TACC2, TALDO1, TAP1, TAP2, TAPBPL, TARDBP, TASOR2, TAX1BP1, TBC1D1, TBC1D16, TBC1D23, TBC1D24, TBC1D31, TBX3, TBX5, TC2N, TCAF1, TCF7L2, TEF, TEFM, TENT5A, TENT5C, TERT, TET2, TFAP2A, TFAP2C, TFAP4, TFG, TFIP11, TFPI2, TGFBR2, THBS3, THOC5, THOC7, TIMM10, TLCD5, TLK1, TLR1, TLR10, TM6SF2, TMC4, TMEM101, TMEM161A, TMEM167A, TMEM184B, TMEM185B, TMEM237, TMEM244, TMEM245, TMEM254, TMEM45A, TMEM59L, TMEM69, TMEM80, TMIE, TMPRSS6, TNC, TNFRSF13C, TNFSF10, TNNI1, TNNT3, TNPO2, TNS1, TOB2, TOMM70, TOP2B, TOX3, TP53, TP53BP1, TPP2, TRAK2, TRAP1, TRAPPC2L, TRIAP1, TRIL, TRIM26, TRIM27, TRIM32, TRIM33, TRIM4, TRIM46, TRIOBP, TRIP13, TRIP6, TRIR, TRMT1, TRMT61B, TRMU, TRPS1, TRPT1, TSPAN1, TSPAN19, TSPAN4, TSPAN5, TSSK6, TTC28, TTC7B, TTLL12, TUBA1B, TUBAL3, TUBG1, TUBG2, TUBGCP2, TXNIP, TYW2, U2AF1, U2AF2, UBA52, UBD, UBE2T, UBLCP1, UCN3, UNC13A, UNC45A, UPF1, UQCRH, UQCRQ, URI1, USHBP1, USP19, USP25, USP39, UVSSA, VANGL1, VASN, VASP, VCAN, VCP, VDAC1, VEZT, VGLL3, VPS25, VPS33B, VPS45, VPS51, VPS52, WARS2, WDR12, WDR43, WDR83, WDR83OS, WNK4, WNT3, WNT7B, XAB2, XBP1, XPNPEP3, XPO1, XRCC2, XRCC5, XRCC6, XRN1, YAP1, YBEY, YJEFN3, YJU2B, YWHAZ, YY1, ZBTB2, ZBTB38, ZBTB7B, ZC3H11A, ZC3HC1, ZCCHC10, ZCCHC24, ZCCHC9, ZFP36L1, ZFPM2, ZFR, ZFYVE26, ZHX1, ZHX2, ZKSCAN8, ZMIZ1, ZNF101, ZNF155, ZNF165, ZNF207, ZNF222, ZNF230, ZNF234, ZNF283, ZNF284, ZNF311, ZNF322, ZNF334, ZNF354A, ZNF404, ZNF500, ZNF506, ZNF652, ZNF697, ZNF703, ZNF714, ZNF75A, ZNF786, ZNF823, ZNF90, ZNF93, ZNRF3, ZSCAN23, ZSCAN29, ZSCAN31, ZSWIM5

Column: 13059_2023_2898_MOESM5_ESM.xlsx-MAGeCK_CRISPRa_3D-Unnamed_0; 13059_2023_2898_MOESM5_ESM.xlsx-MAGeCK_CRISPRa_in_vivo-Unnamed_0
Genes (1410): AAMP, ABHD8, ABI3BP, ABRAXAS1, ACAT1, ACO2, ACOT12, ACTN1, ADAM15, ADAM29, ADAMTS15, ADAMTS9, ADAP2, ADCY3, ADCY9, ADGRA2, ADGRD2, ADGRG7, ADIPOR1, ADRB3, ADSL, ADSS1, AFF4, AHI1, AHRR, AKAP1, AKAP12, AKAP7, AKAP9, AKR1C1, AKR1C2, AKR1C3, AKR1C4, AKR1C8, AKT1, AKTIP, ALK, ALS2CL, ALX1, AMDHD2, AMFR, ANKFN1, ANKIB1, ANKLE1, ANKRD16, ANKRD34A, ANKRD34B, ANKRD35, ANKRD55, ANO1, ANO8, ANP32E, ANXA11, ANXA13, AOPEP, AOX1, AP2A2, AP4B1, AP5B1, APC, APH1A, APLNR, APOBEC3A, APOBEC3B, APOBEC3D, APOBEC3F, APOC1, AQP4, AQR, ARCN1, ARHGAP18, ARHGAP27, ARHGAP32, ARHGDIB, ARHGEF19, ARID2, ARL17A, ARL17B, ARL8B, ARMC3, ARMC6, ARPC2, ARRDC3, ASB13, ASB4, ASCC2, ASCL2, ASTN2, ATAD2, ATAD5, ATE1, ATF4, ATF7IP, ATG10, ATM, ATP13A1, ATP2B4, ATP5F1A, ATP5ME, ATP6V0A1, ATR, ATXN1, ATXN10, ATXN7, AZGP1, AZI2, AZIN1, B2M, B3GNT2, B3GNT4, BABAM1, BAG3, BAIAP2L2, BANF1, BARX2, BAZ1B, BBS1, BBS2, BCKDHB, BCL2L15, BDH2, BECN1, BEST2, BHLHE40, BICDL1, BMI1, BOLA1, BORCS8, BORCS8-MEF2B, BRCA1, BRCA2, BRD9, BRF2, BRIP1, BRIX1, BRMS1, BTN2A1, BTN2A2, BTN3A1, BTN3A2, BZW1, C11orf65, C11orf68, C16orf95, C1QTNF1, C21orf91, C22orf31, C5orf15, CACNA1A, CADPS, CALML3, CALML5, CALR, CANT1, CAPNS2, CARD10, CASD1, CASKIN1, CASP10, CASP8, CASZ1, CATSPER2, CATSPERB, CATSPERT, CAVIN1, CBX2, CBX4, CBX6, CBX8, CBY1, CCDC117, CCDC12, CCDC127, CCDC170, CCDC18, CCDC38, CCDC40, CCDC43, CCDC87, CCDC88C, CCDC91, CCHCR1, CCND1, CCNE1, CCNF, CCR10, CCR2, CCT3, CCT4, CCT6A, CCT7, CCT8, CD151, CD160, CD2, CD274, CD58, CDC25A, CDC27, CDC40, CDC5L, CDCA7, CDCA7L, CDH1, CDH2, CDHR5, CDK4, CDK5RAP3, CDKAL1, CDKN2A, CDYL2, CEND1, CENPO, CENPS, CENPS-CORT, CES1, CFAP251, CFL1, CFLAR, CHD1L, CHD4, CHD9, CHEK1, CHEK2, CHID1, CHML, CHMP2A, CHMP6, CHN2, CHST9, CIART, CIB4, CILP2, CIMIP2C, CIROZ, CITED4, CKMT2, CKS1B, CLBA1, CLEC18A, CLIP4, CLK1, CLK2, CLPTM1L, CLTC, CMC1, CMC2, CMSS1, CMTR2, CNTD1, CNTNAP1, COA3, COASY, COIL, COL1A2, COL26A1, COL8A1, COMMD3, COMMD3-BMI1, COMP, COPA, COPB1, COPE, COPS2, COPS4, COPS6, COPS8, COPZ1, COQ2, COQ5, CORO7, CORO7-PAM16, COX11, COX6A1, CPLX1, CPNE1, CPOX, CPSF2, CPT1A, CPVL, CRACR2B, CREB5, CREBBP, CRHR1, CRIP2, CRISPLD1, CRLF1, CRLF3, CRTC1, CSDE1, CSE1L, CSNK1E, CSRP1, CST6, CTDNEP1, CTLA4, CTSD, CTSW, CUL5, CUX1, CXXC4, CYBRD1, CYP2D7, CYP51A1, DAND5, DAP3, DCAF17, DCAKD, DCBLD2, DCLRE1B, DCPH1, DCST2, DDA1, DDAH1, DDB1, DDR1, DDX10, DDX18, DDX46, DDX49, DDX51, DEAF1, DESI1, DFFA, DGKQ, DGLUCY, DHFR, DHPS, DHRS3, DHX29, DLGAP2, DLX1, DLX2, DNAAF19, DNAJA3, DNAJC1, DNAJC27, DNAL4, DNASE1, DNASE2, DNM2, DNMT3A, DPM3, DRAP1, DRD4, DUSP4, DYDC2, DYNC1H1, DYNC1I2, DYNLL1, DYNLRB2, E2F3, EBF1, EBLN1, ECT2, ECT2L, EDEM1, EDEM2, EDN1, EEF1AKMT2, EEF2, EFEMP2, EFNA1, EFNA3, EFNA4, EFR3B, EFTUD2, EHBP1L1, EHD1, EIF1AD, EIF2B4, EIF2S2, EIF3A, EIF3B, EIF3D, EIF3F, EIF3G, EIF3H, EIF3I, EIF4A3, ELK3, ELL, ENDOV, ENPP7, ENTREP3, EOMES, EP300, EPB41L4A, EPB41L5, EPS8L2, ERAP1, ERAP2, ERBB2, ERCC1, ERGIC2, ERH, ERLIN2, ESR1, ESRRG, ETF1, ETNK2, EVI2B, EWSR1, EXO1, EXOSC10, EXPH5, EZH1, FAM114A1, FAM149B1, FAM174B, FAM91A1, FANCC, FANCM, FAR2, FARSA, FAT4, FBH1, FBLN1, FBLN5, FBXO16, FBXO31, FBXO32, FBXO8, FBXW12, FBXW9, FDPS, FERMT1, FES, FGF10, FGFR2, FH, FIBP, FILIP1L, FIS1, FKBP8, FLACC1, FLI1, FLOT1, FMNL1, FMOD, FNDC3B, FOXA1, FOXC2, FOXI1, FOXL1, FRY, FSCN2, FSTL4, FTO, FTSJ3, FURIN, G6PC3, GABBR1, GAD1, GADD45GIP1, GAL, GALNT16, GAPT, GAR1, GATA3, GATAD1, GATAD2A, GATC, GATD1, GBA1, GCAT, GCDH, GCN1, GDAP2, GDF15, GDF9, GDI2, GET3, GFOD1, GFUS, GHDC, GHR, GHSR, GLI2, GLIS2, GMIP, GNL3, GOLGA5, GOLT1A, GON4L, GORASP2, GOSR1, GOT1L1, GPATCH2, GPBP1, GPBP1L1, GPCPD1, GPR156, GPR37L1, GPR68, GRHL2, GSDME, GSE1, GSK3B, GSTCD, GSTM1, GSTM2, GSTM3, GSTM4, GSTM5, GTF2IRD2B, GTF3C4, GTPBP1, GTPBP10, GTPBP3, H2AC20, H2AC21, H2AX, H2BC13, H2BC21, H2BC5, H4C13, H4C15, H4C16, HABP2, HAO2, HAPLN4, HAT1, HAUS8, HCFC1R1, HCN1, HCN3, HCRT, HDDC3, HEATR1, HELQ, HEPACAM2, HEXIM1, HIBADH, HIPK1, HJV, HLA-A, HLF, HMOX2, HNF4G, HNRNPC, HNRNPK, HNRNPM, HNRNPU, HOMER3, HOOK2, HPSE, HRAS, HRK, HROB, HS2ST1, HSF2, HSPA13, HSPA4, HSPA9, HSPE1, HTRA1, HYCC2, ID4, IER2, IER3, IFI30, IFNE, IFNGR1, IFNGR2, IFT172, IGFBP5, IGSF21, IL15RA, IL2RA, IL6ST, IMP3, INF2, INHBB, INSL3, INTS12, INTS9, IPO9, IQCN, IRF1, IRF2, IRF8, IRGQ, IRX3, IRX4, IRX5, IRX6, ISL1, IST1, ISYNA1, ITGA10, ITGA6, ITPK1, ITPR1, ITSN2, IYD, JADE2, JAK1, JAK2, JAZF1, JOSD1, JUNB, JUND, KANSL1, KARS1, KAT5, KCNH4, KCNJ4, KCNK7, KCNN4, KCNQ1, KCNU1, KCTD1, KDM6B, KHDC4, KIF7, KISS1, KLC1, KLF1, KLF4, KLF5, KLHDC10, KLHDC4, KLHDC7A, KLHL18, KLHL26, KLHL38, KLHL42, KLHL5, KMO, KPNB1, KRAS, KREMEN1, KRIT1, KRTCAP2, KXD1, KYAT3, L3MBTL3, LAD1, LAMA2, LGALS3BP, LGMN, LGR6, LIN54, LIX1L, LMO4, LMX1B, LNP1, LPAR2, LPCAT1, LPCAT2, LRATD2, LRRC14B, LRRC2, LRRC25, LRRC37A, LRRC37A2, LRRC3B, LRRC41, LRRC56, LRRC8B, LRRD1, LRRIQ1, LRRN2, LSM11, LSM4, LSM6, LSP1, LTO1, LURAP1, LYL1, LYPD5, MACROD1, MAEA, MAFF, MAGI3, MAN1A2, MAN2B1, MAN2C1, MANSC4, MAP1LC3A, MAP1LC3B, MAP1LC3B2, MAP1S, MAP3K1, MAP3K11, MAPT, MASP2, MAST1, MAST3, MAU2, MBLAC2, MCC, MCHR1, MCM8, MCUR1, MDC1, MDM4, MED13L, MED21, MEF2B, MEFV, MEI1, MEOX1, MEP1B, METAP2, METTL5, METTL8, MICALL1, MIEF1, MIER3, MIPOL1, MKLN1, MKRN1, MLLT10, MLX, MMD, MMP24, MOAP1, MOB2, MPP4, MRE11, MRPL10, MRPL23, MRPL34, MRPL49, MRPS18C, MRPS30, MRPS31, MRPS35, MRTFA, MSI1, MSTO1, MTERF1, MTHFD1L, MTHFSD, MTMR11, MTREX, MTX1, MUC1, MUC2, MUC6, MUS81, MUTYH, MYC, MYCT1, MYEOV, MYO9B, MYRF, NACA, NACC1, NAGLU, NAPA, NAPG, NBEAL2, NBPF10, NBPF12, NCAN, NCOA1, NDUFA13, NDUFB1, NDUFB3, NEBL, NEDD8, NEK10, NET1, NF1, NF2, NFASC, NFE2L1, NFIX, NIBAN3, NIF3L1, NIT2, NKX2-1, NKX2-8, NLRC5, NMNAT1, NNT, NOL12, NOL7, NPAT, NPHP3, NPM1, NPTXR, NR1H3, NR2C2AP, NR2F1, NR2F6, NRBF2, NRIP1, NSF, NSMCE2, NSUN2, NSUN4, NTAQ1, NTHL1, NTN4, NUDT13, NUDT17, NUDT21, NUP107, NUP133, NUP205, NUP42, NUP54, NUP93, NUP98, NXF1, NXNL1, OCEL1, OGFOD1, OLA1, OPTC, OR14J1, OR2A7, OR2J2, ORC2, OSR1, OTUD7B, OVOL1, OXLD1, PABPN1, PACS1, PAIP1, PALB2, PALM3, PAM16, PAPPA, PAX9, PBRM1, PBX4, PCBD2, PCNP, PCNX3, PDCD1, PDCD5, PDE4D, PDE4DIP, PDLIM4, PDPK1, PDZK1, PEG10, PEX1, PEX11B, PEX14, PFDN2, PFKFB3, PGLS, PGPEP1, PHB1, PHB2, PHF5A, PHLDA3, PHTF1, PIAS3, PICK1, PIDD1, PIGH, PIK3C2B, PIK3CA, PIK3R3, PILRA, PILRB, PINLYP, PITPNB, PKD1, PKLR, PKP1, PLA2G1B, PLA2G6, PLAUR, PLD1, PLEKHA1, PLEKHA6, PLEKHD1, PLEKHF1, PLEKHH1, PLEKHH3, PLEKHM1, PLEKHO1, PLEKHS1, PLOD2, PLPBP, PLVAP, PMF1, PNPLA2, PNPO, PODXL, POGLUT3, POLR1G, POLR1H, POLR2D, POLR2F, POLR2I, POLR2J, POLR2L, POLR3C, POLR3G, POLR3GL, POMC, POMGNT1, PON2, PPA2, PPFIA1, PPIE, PPIL3, PPM1K, PPM1N, PPP1CB, PPP1R12B, PPP1R13L, PPP1R15B, PPP1R9A, PPP2R1A, PPP2R1B, PPP4R3A, PRC1, PRDX2, PRICKLE2, PRKAB2, PRKCQ, PRKRIP1, PRMT7, PRPF19, PRPF3, PRPF31, PRPF38A, PRPF8, PRUNE1, PSMA1, PSMA2, PSMA3, PSMA6, PSMB2, PSMB3, PSMB7, PSMB8, PSMB9, PSMC1, PSMC2, PSMC3IP, PSMC4, PSMD1, PSMD11, PSMD6, PSMD7, PSME3, PSORS1C1, PSORS1C2, PTDSS2, PTEN, PTGER1, PTH1R, PTHLH, PTPN22, PTPN23, PTPN4, PTPRK, PVR, PXN, PYY, RAB11FIP1, RAB35, RAB3A, RAB5C, RAD23A, RAD23B, RAD50, RAD51B, RAD51C, RAD54L, RALB, RAMP2, RAN, RANBP9, RAPGEF4, RARA, RASA2, RASA4, RASSF7, RB1, RBL2, RBM17, RBM19, RBM48, RBM4B, RBM6, RBM8A, RBMXL1, RBP7, RBX1, RCCD1, RECQL, RELA, RELL1, REN, RETREG1, RETREG3, REX1BD, RFX1, RFXANK, RGS17, RHBDD3, RHOD, RHOF, RIC8A, RIN3, RMND1, RNASEH2A, RNASEH2C, RNF135, RNF139, RNF213, RNF7, RNPEP, RPA1, RPA2, RPGRIP1L, RPL10A, RPL11, RPL12, RPL13, RPL14, RPL18, RPL18A, RPL19, RPL23A, RPL24, RPL26, RPL27, RPL3, RPL31, RPL32, RPL34, RPL35, RPL36, RPL37, RPL37A, RPL38, RPL4, RPL5, RPL6, RPL7, RPL7A, RPLP0, RPLP2, RPN2, RPS11, RPS13, RPS14, RPS15, RPS15A, RPS17, RPS18, RPS19, RPS20, RPS23, RPS24, RPS27A, RPS3, RPS3A, RPS5, RPS6, RPS6KA5, RPS7, RPS8, RPS9, RPSA, RRM1, RSBN1, RTBDN, RTN2, RUMY2, RUSC1, RUVBL1, RUVBL2, SACK1A, SAMD3, SAMD9, SAMSN1, SART1, SART3, SCAMP3, SCAMP5, SCARA5, SCT, SCTR, SCYL1, SDC1, SDHA, SDHB, SEC22B, SEC31A, SEM1, SETBP1, SETD2, SETD9, SF3A1, SF3A2, SF3B1, SF3B2, SF3B3, SF3B4, SF3B5, SFMBT2, SFPQ, SGCE, SGSM3, SH3TC2, SHISA8, SIPA1, SIRT4, SIRT5, SIVA1, SKIC8, SKIDA1, SLC12A7, SLC14A2, SLC16A1, SLC22A5, SLC25A12, SLC25A13, SLC25A17, SLC25A21, SLC25A22, SLC25A26, SLC25A42, SLC26A1, SLC27A1, SLC30A8, SLC37A3, SLC38A10, SLC39A9, SLC4A7, SLC50A1, SLC6A15, SLC6A18, SLC6A19, SLC6A2, SLC6A3, SLX4, SMAD4, SMARCAL1, SMC3, SMG9, SMIM7, SMIM8, SMN2, SNRNP200, SNRNP27, SNRPD1, SNRPD2, SNRPE, SNTN, SNU13, SNUPN, SNX32, SOX13, SOX4, SP3, SP5, SPATA17, SPATA18, SPC24, SPDEF, SPDYA, SPPL2C, SPRING1, SRCAP, SREBF2, SRFBP1, SRGAP2C, SRL, SRM, SRSF1, SRSF3, SRSF9, SSBP2, SSBP4, ST13, STAT1, STAT5A, STAT5B, STH, STK10, STK11, STK38L, STRADB, STT3B, STX10, STXBP4, SUB1, SUDS3, SUGP1, SUGP2, SULT4A1, SUN2, SUPT5H, SUPT6H, SUPV3L1, SURF1, SYCE2, SYMPK, SYNE1, SYNPR, SYT8, TAB2, TACC2, TALDO1, TAP1, TAP2, TAPBPL, TARDBP, TASOR2, TAX1BP1, TBC1D1, TBC1D16, TBC1D23, TBC1D24, TBC1D31, TBX3, TBX5, TC2N, TCAF1, TCF7L2, TEF, TEFM, TENT5A, TENT5C, TERT, TET2, TFAP2A, TFAP2C, TFAP4, TFG, TFIP11, TFPI2, TGFBR2, THBS3, THOC5, THOC7, TIMM10, TLCD5, TLK1, TLR1, TLR10, TMC4, TMEM101, TMEM161A, TMEM167A, TMEM184B, TMEM185B, TMEM237, TMEM244, TMEM245, TMEM254, TMEM45A, TMEM59L, TMEM69, TMEM80, TMIE, TMPRSS6, TNC, TNFRSF13C, TNFSF10, TNNI1, TNNT3, TNPO2, TNS1, TOB2, TOMM70, TOX3, TP53, TP53BP1, TPP2, TRAK2, TRAP1, TRAPPC2L, TRIAP1, TRIL, TRIM26, TRIM27, TRIM32, TRIM33, TRIM4, TRIM46, TRIOBP, TRIP13, TRIP6, TRIR, TRMT1, TRMT61B, TRMU, TRPS1, TRPT1, TSPAN1, TSPAN19, TSPAN4, TSPAN5, TSSK6, TTC28, TTC7B, TTLL12, TUBA1B, TUBAL3, TUBG1, TUBG2, TUBGCP2, TXNIP, TYW2, U2AF1, U2AF2, UBA52, UBD, UBE2T, UBLCP1, UCN3, UNC13A, UNC45A, UPF1, UQCRH, UQCRQ, URI1, USHBP1, USP19, USP25, USP39, UVSSA, VANGL1, VASN, VASP, VCAN, VCP, VDAC1, VEZT, VGLL3, VPS25, VPS33B, VPS45, VPS51, VPS52, WARS2, WDR12, WDR43, WDR83, WDR83OS, WNK4, WNT3, WNT7B, XAB2, XBP1, XPNPEP3, XPO1, XRCC2, XRCC5, XRCC6, XRN1, YAP1, YBEY, YJEFN3, YJU2B, YWHAZ, YY1, ZBTB2, ZBTB38, ZBTB7B, ZC3H11A, ZC3HC1, ZCCHC10, ZCCHC24, ZCCHC9, ZFP36L1, ZFPM2, ZFR, ZFYVE26, ZHX1, ZHX2, ZKSCAN8, ZMIZ1, ZNF101, ZNF155, ZNF165, ZNF207, ZNF222, ZNF230, ZNF234, ZNF283, ZNF284, ZNF311, ZNF322, ZNF334, ZNF354A, ZNF404, ZNF500, ZNF506, ZNF652, ZNF697, ZNF703, ZNF714, ZNF75A, ZNF786, ZNF823, ZNF90, ZNF93, ZNRF3, ZSCAN23, ZSCAN29, ZSCAN31, ZSWIM5

Column: 13059_2023_2898_MOESM7_ESM.xlsx-SCEPTRE_Scores-Gene_Target
Caption: interactions in HiChIP (Fig. 4A)). To define candidate enhancer regions, we overlapped ATAC-seq and H3K2**7**  Additional file 7: Table S6. Results from CRISPRqtl screen in B80-T5 cells. The Sceptre algorithm was used to identify gene expression changes following CRISPRi mediated targeting of 16 loci associated with increased BC risk
Genes (534): ABCA3, ABHD8, ACAT1, ACTG1, ADCY3, ADCY9, ADTRP, AGTRAP, AIP, ALDH3B1, ALG1, ALKBH8, AMDHD2, ANKRD13D, ANKS3, ANO10, ANO8, AP5B1, APEX1, APLP2, APOLD1, ARHGDIB, ARL2, ARMC6, ARRDC2, ASAP1, ASXL2, ATAD2B, ATF7IP, ATG2A, ATM, ATP13A1, ATP6V0C, ATXN7, BABAM1, BAD, BANF1, BATF2, BBS1, BLVRB, BORCS5, BORCS8, BRI3, BRICD5, BRMS1, BST2, C11orf24, C11orf65, C11orf68, C12orf60, C19orf12, CALM3, CAPN1, CASKIN1, CASZ1, CATSPER1, CCDC124, CCDC25, CCDC85B, CCDC88B, CCND1, CCNE1, CCNF, CCS, CD83, CDC42BPG, CDC42EP2, CDCA5, CDIP1, CDK2AP2, CDKN1B, CEBPB, CENPA, CENPO, CEP15, CERS1, CFL1, CHKA, CILP2, CIMIP2C, CLCF1, CLCN6, CLDN11, CLSTN1, CMTM6, CMTM7, CMTM8, CNIH2, COLGALT1, COMT, COPE, CORO1B, CORO7, COX4I1, COX8A, CPT1A, CREBBP, CREBL2, CRLF1, CRTC1, CST6, CSTB, CTNNBIP1, CTSF, CTSW, CTTN, CUL5, CWF19L2, CYRIB, DCTN6, DDA1, DDX10, DDX47, DDX49, DERA, DFFA, DHCR7, DNAJA3, DNAJC27, DNAJC4, DNASE1, DNMT3A, DPF2, DPP3, DPYSL5, DRAP1, DRAXIN, DTNB, DTNBP1, DUSP16, DUSP4, DYNC1LI1, DYNLT1, E4F1, ECI1, ECT2, EDN1, EEF2KMT, EFEMP2, EHBP1L1, EHD1, EIF1AD, EIF5A2, ELL, ELOB, ELP3, EMP1, ENO1, EPS8, ESCO2, ESRRA, EXOSC10, EXPH5, EXTL3, FADD, FAM228B, FAM234B, FAM89B, FAU, FBXO16, FBXO2, FBXO44, FBXO6, FCHO1, FDX1, FERMT3, FIBP, FKBP1A, FKBP1B, FKBP2, FKBP8, FLRT1, FLYWCH1, FLYWCH2, FNDC3B, FOSL1, FRMD8, FZD3, GADD45A, GAL, GAREM2, GATAD2A, GDF11, GDF15, GFER, GFOD1, GLIS2, GLUL, GLYR1, GMIP, GNB2, GPD1L, GPR137, GPR157, GPR19, GPRC5A, GRK2, GSR, GSTP1, GTF2E2, GTPBP3, H2AJ, H4C16, H6PD, HADHA, HADHB, HCFC1R1, HEBP1, HIVEP1, HMBOX1, HMOX2, HNRNPA1, HNRNPF, HOMER3, HSPA13, ID1, ID3, IFT38, IGHMBP2, IL32, INTS9, ISYNA1, ITM2B, ITSN2, JARID2, JUND, KAT5, KCTD5, KDM2A, KIAA2013, KIF13B, KIF1B, KIF3C, KLC2, KLHL26, KLHL29, KMT5B, KREMEN2, KRT18, KXD1, LAMTOR1, LDHB, LEPROTL1, LGALS1, LPAR2, LRATD2, LRFN4, LRP5, LRP6, LSM4, LTBP3, LTO1, LZIC, MACROD1, MAD2L2, MAGI1, MANSC1, MAP1S, MAP3K11, MAP4K2, MARK2, MAST3, MAU2, MCUR1, MEN1, MFN2, MFSD2B, MGRN1, MIIP, MLST8, MMP25, MPV17L2, MRPL11, MRPL21, MRPL34, MRPL49, MTHFR, MTOR, MUS81, MVB12A, MYC, MYEOV, MYL12A, NAA40, NADSYN1, NAGPA, NAP1L1, NCEH1, NCOA1, NDUFA13, NDUFB10, NDUFB2, NDUFC1, NDUFS8, NDUFV1, NDUFV2, NHERF2, NMNAT1, NMRAL1, NOL7, NPAT, NPPB, NPW, NR2C2AP, NRG1, NRIP1, NRXN2, NSMCE2, NTHL1, NUDT16L1, NUDT22, NUDT8, OSBPL10, OTUB1, PACS1, PAM16, PAQR4, PARK7, PBK, PBX4, PC, PCNX3, PDPK1, PELI3, PEX14, PFN4, PGD, PGLS, PGP, PGPEP1, PHACTR1, PIK3CD, PIK3R2, PITPNM1, PKD1, PKMYT1, PLCB3, PLD1, PLEKHF1, PLOD1, POGLUT3, POLA2, POLD4, POMP, POP4, PPFIA1, PPL, PPM1G, PPP1CA, PPP1R14B, PPP2CB, PPP2R5B, PPP6R3, PRDX5, PRICKLE2, PRSS21, PSMD6, PTPRG, PTRHD1, PTTG1, PYGM, RAB10, RAB1B, RAB26, RAB39A, RAB3A, RAD9A, RANBP9, RASGRP2, RBM14, RBM4, RBM4B, RBMS3, RBP7, RBPMS, RCE1, RCOR2, RDX, RELA, RERE, REX1BD, RFXANK, RHOD, RIN1, RNASEH2C, RNF182, RNPS1, ROGDI, RPL18A, RPL21, RPL22L1, RPS2, RPS6KA4, RPS6KB2, SAC3D1, SARAF, SART1, SAT1, SCARA3, SCYL1, SEC11A, SELENOI, SF1, SF3B2, SF3B6, SH3BGRL3, SHANK2, SIPA1, SIRT5, SLC25A33, SLC25A42, SLC25A45, SLC27A1, SLC29A2, SLC35F2, SLC35F6, SLC7A14, SLX4, SMS, SNX15, SPSB1, SRM, SRRM2, SSBP4, SSH3, SSR3, ST13, STIP1, STRAP, STT3B, SUGP1, SUGP2, SYNGR3, SYVN1, TARDBP, TBC1D24, TBC1D7, TBL3, TCIRG1, TEDC2, TESMIN, TFAP4, TGFBR2, THOC6, THOC7, TIGD3, TIGD7, TM6SF2, TM7SF2, TMEM134, TMEM14C, TMEM151A, TMEM161A, TMEM201, TMEM221, TMEM59, TMEM59L, TMSB4X, TNFRSF12A, TNFRSF1B, TNFSF10, TNIK, TOMM7, TOP6BL, TP53I3, TPCN2, TRAF7, TRAP1, TRIB1, TRMT112, TRPT1, TSC2, TSHZ3, TSPO, UBA52, UBALD1, UBE2S, UBE4B, UBIAD1, UBN1, UBXN2A, UBXN8, UNC13A, UNC93B1, UPF1, UQCRFS1, URI1, USP25, VAPA, VASN, VEGFB, VPS13D, VPS51, WBP11, WDCP, WRN, YIF1A, YJEFN3, YWHAE, YWHAQ, ZC3H12C, ZDHHC24, ZFPL1, ZNF101, ZNF14, ZNF174, ZNF200, ZNF205, ZNF213, ZNF253, ZNF263, ZNF395, ZNF430, ZNF431, ZNF486, ZNF493, ZNF500, ZNF506, ZNF597, ZNF598, ZNF626, ZNF66, ZNF682, ZNF708, ZNF714, ZNF737, ZNF738, ZNF75A, ZNF85, ZNF90, ZNF93, ZNHIT2, ZNRD2, ZSCAN32

Column: 13059_2023_2898_MOESM7_ESM.xlsx-Enh-Gene-sgRNA-summ-table-CRISPR_Screen_Hit; 13059_2023_2898_MOESM7_ESM.xlsx-Overlap_CRISPRqtl_INQUISIT-CRISPR_Screen_Hit
Genes (13): ADCY3, ATF7IP, ATM, ATXN7, CASZ1, CCND1, CCNE1, CREBBP, DUSP4, MYC, NRIP1, TGFBR2, TNFSF10
